Paper: PMC5390115 (part 13 of 38)
Source: Rummagene, which extracts columns of genes from supplementary tables. Genes are given as human symbols even where the study used another organism, and not in the table's order.

Column: mmc4.xlsx-DE_Lists-Unnamed_19
Genes (920): A2ML1, AASS, ACAP1, ACOXL, ACTA1, ACTN3, ACTR3B, ADAM11, ADAMTS19, ADAMTS20, ADAMTS8, ADCY2, ADCY5, ADCY8, ADD2, ADGRB1, ADGRG2, ADGRG5, ADGRL1, ADGRV1, AFP, AIF1, AIF1L, ALDH1B1, ALPL, AMT, ANK2, ANK3, ANKRD18A, ANKRD24, ANKRD34B, ANLN, ANOS1, AP1M2, APOBEC3B, ARFGEF3, ARHGAP11A, ARHGAP8, ARHGEF19, ARHGEF5, ARNT2, ART5, ASF1B, ASNS, ASPM, ASPNAT, ASTN1, ATAD5, ATCAY, ATIC, ATP1A2, ATP1A3, ATP8A2, AUNIP, AURKA, AURKB, B3GALT1, B3GALT5, B3GAT1, B3GNT7, B4GALNT4, BARD1, BCAM, BDH1, BEND3, BEND4, BEST2, BEX1, BEX2, BEX5, BICDL1, BICDL2, BIRC5, BLM, BMP7, BRCA1, BRCA2, BRI3BP, BSPRY, BST2, BTBD17, BUB1, BUB1B, C1orf116, C1orf226, C1orf94, C2CD4C, C5orf34, C6orf132, C8orf44-SGK3, CA14, CACNA2D2, CACNG7, CADM2, CADM3, CALB1, CALB2, CALCR, CALN1, CAMKV, CAMSAP3, CAPN13, CAPN6, CARD11, CARMIL1, CBLC, CBS, CCDC141, CCDC169-SOHLH2, CCDC88B, CCKBR, CCNA2, CCNB1, CCNB1IP1, CCNB2, CCNE1, CD177, CD24, CD72, CD74, CDC20, CDC25A, CDC25C, CDC45, CDC50B, CDC6, CDCA2, CDCA3, CDCA5, CDCA7, CDCA7L, CDCA8, CDH1, CDH3, CDH4, CDHR1, CDK1, CDK18, CDKN3, CDS1, CDT1, CECR2, CELF5, CELSR1, CELSR2, CENPA, CENPF, CENPH, CENPM, CENPU, CENPV, CEP72, CERS4, CFAP95, CGN, CHAF1A, CHAF1B, CHDH, CHEK2, CHGA, CHRDL1, CHRNA9, CHRNB2, CHST13, CHST4, CHST8, CHST9, CIMAP3, CIT, CKB, CKMT1A, CKMT1B, CKS1B, CKS2, CLDN10, CLDN19, CLDN3, CLDN4, CLDN6, CNKSR1, CNKSR2, CNMD, CNTN1, CNTN2, CNTNAP2, COBL, COCH, COL14A1, COL26A1, COL2A1, COL9A1, COL9A3, COLGALT2, COQ3, CORO1A, CORO2A, CPNE9, CR2, CRABP1, CRB3, CRIP3, CRIPTO, CRLF1, CRYBB1, CRYBG2, CRYGD, CRYM, CTAGE4, CTCFL, CTH, CTNNA2, CTNND2, CTSH, CTSV, CUX2, CUZD1, CXADR, CYB5R5, CYP26A1, DAB1, DCAF12L1, DCX, DDIAS, DDX25, DENND1C, DEPDC1, DEPDC1B, DGKK, DHCR24, DHRS11, DIRAS1, DLEU7, DLG2, DLGAP3, DLGAP5, DLL3, DMKN, DNA2, DNAAF4, DNMT3B, DOCK2, DOCK3, DPEP3, DPF1, DPP10, DPP6, DPPA2, DPPA4, DPYSL5, DRAXIN, DSCC1, DSG2, DTL, DTNB, DUSP26, E2F1, E2F8, ECEL1, EDARADD, EDNRB, EEF1A2, EMILIN3, EMX1, ENHO, ENPP5, EPB41L4B, EPCAM, EPHA1, EPHB6, EPHX2, EPHX3, EPPK1, ERBB2, ERBB3, ERCC6L, ERVMER34-1, ESCO2, ESPL1, ESPN, ESRP1, ESRP2, ESYT3, EXO1, EXOSC5, FAAH2, FABP7, FAHD2B, FAM110C, FAM111B, FAM117A, FAM124A, FAM149A, FAM169A, FAM241B, FANCA, FANCB, FANCD2, FANCI, FAT3, FBN3, FBP1, FBXO2, FEN1, FERMT1, FGF13, FGF19, FGFBP3, FGFR2, FGFR3, FGFR4, FHDC1, FHIP1A, FIRRM, FLVCR1, FOXA3, FOXD3, FOXH1, FOXJ1, FOXM1, FRAS1, FREM2, FZD5, FZD7, GABRA1, GABRA5, GABRB3, GABRP, GABRQ, GAL, GAL3ST1, GAL3ST3, GALNT12, GALNT13, GALNT14, GALNT16, GALNT17, GAPDHS, GARIN5A, GATM, GCK, GCNT2, GDAP1L1, GDF3, GDPD2, GINS1, GINS2, GINS4, GLB1L2, GLB1L3, GLDC, GLS2, GLT1D1, GNAO1, GNAZ, GNG4, GOLGA6A, GPC3, GPC4, GPHRB, GPM6A, GPM6B, GPR160, GPR176, GPR19, GPR27, GPR63, GPR75-ASB3, GPRASP2, GPRIN2, GPT2, GPX3, GRB7, GRHL2, GRIA4, GRID2, GRIK3, GRIK5, GRIP1, GRK3, GRM4, GRPR, GRTP1, GTF2H2C_2, GTSE1, GYG2, HAPLN4, HAS3, HASPIN, HCN4, HELLS, HES3, HESX1, HHLA2, HJURP, HLA-DOA, HLA-DRA, HMGA1, HMGB2, HMX2, HOMER2, HOOK1, HPCAL4, HPDL, HPN, HRH2, HRH3, HS3ST4, HSD11B2, HSD17B6, HTR1A, HTR3A, IDO1, IFNLR1, IGDCC3, IGFBPL1, IGLON5, IGSF1, IGSF21, IGSF3, IGSF9, IGSF9B, IL17RD, IL34, IMPA2, INAVA, INHBE, IQGAP2, IRX2, ITIH5, ITLN2, ITPK1, JADE1, JAKMIP2, JARID2, JPH3, JPH4, KAT7, KCNH2, KCNK12, KCNK5, KCNQ2, KDF1, KIF11, KIF14, KIF15, KIF18B, KIF1A, KIF20A, KIF21A, KIF22, KIF23, KIF2C, KIF4A, KIF5A, KIF5C, KIFC1, KIRREL2, KLHDC7A, KLHL13, KLHL23, KLKB1, KLRG2, KNDC1, KNL1, KREMEN2, KRT8, KRTCAP3, L1TD1, LAD1, LAMA1, LAMC3, LARGE2, LCK, LCTL, LEFTY1, LEFTY2, LHFPL4, LIN28A, LIN28B, LINGO1, LMNB1, LMO3, LNP1, LPAR3, LRAT, LRP8, LRRN1, LRRN2, LRRTM4, LSR, MACC1, MAD2L1, MAD2L2, MAGEA4, MAL2, MANEAL, MAP3K9, MAP7, MAPK4, MARVELD2, MARVELD3, MAT1A, MATK, MATN3, MATN4, MBOAT1, MCM10, MCM2, MCM3, MCM4, MCM5, MCM6, MCM7, MCM8, MCOLN2, MCOLN3, MED12L, MEST, MID1IP1, MIS18A, MKI67, MMP17, MND1, MOB3B, MPP2, MSH2, MSI1, MTFR2, MTHFD1, MX2, MYBL2, MYCN, MYH14, MYH2, MYO3A, NALCN, NALF2, NANOG, NAP1L2, NAP1L3, NASP, NAT10, NCAPG2, NCAPH, NDC1, NDC80, NDUFC2-KCTD14, NEIL3, NEK2, NELL2, NEU3, NFASC, NHSL3, NKAIN1, NKAIN4, NKD2, NKX1-2, NLGN1, NLGN4X, NLRP2, NME1-NME2, NMRK2, NMU, NODAL, NOS1AP, NPM3, NPY1R, NQO2, NR6A1, NRXN1, NRXN2, NSG1, NSUN7, NT5M, NTS, NUDT1, NUP210, NUP35, NUSAP1, OCLN, OGDHL, OIP5, OLFM1, ORC1, ORC6, OTX2, OVOL1, OVOL2, P2RX5, PACSIN1, PADI2, PAH, PAIP2B, PAK1, PALM3, PARM1, PARP1, PARPBP, PASK, PATJ, PCDH11X, PCED1B, PCK2, PCLAF, PCSK9, PCYT1B, PDE9A, PDPN, PDZD4, PGBD5, PHC1, PHF21B, PHGDH, PIF1, PIM2, PIMREG, PIP5K1B, PIPOX, PIWIL2, PKMYT1, PKP2, PKP3, PLA2G3, PLCH1, PLEKHA7, PLEKHG4B, PLEKHG6, PLK1, PLK4, PLP1, PLPPR3, PLS1, PLXDC2, PMEL, PNMA3, POC1A, POC1B-GALNT4, PODXL2, POLE2, POLQ, POLR3G, POU3F1, POU5F1, PPL, PPM1E, PPM1J, PPM1N, PPP1R17, PPP1R1A, PPP2R2B, PRDM14, PRELP, PRIM1, PRIMA1, PRKCB, PRKCG, PRKCQ, PRKCZ, PRODH, PROM1, PRSS16, PRSS8, PSAT1, PSRC1, PTPN5, PTPRD, PTPRZ1, PTTG1, PYGM, QPRT, RAB11FIP1, RAB11FIP4, RAB17, RAB25, RAB34, RAB39B, RAD51AP1, RAD54B, RAD54L, RALGPS1, RAP1GAP2, RARRES2, RASAL1, RASGEF1A, RASGRP1, RASL10B, RASL11B, RBFOX3, RBM47, RBPMS2, RCOR2, RDH12, RFC3, RFC4, RFLNA, RGL3, RGMA, RHBDL3, RIC3, RIMS3, RIMS4, RIPOR2, RMI2, RNASEH2A, RND2, RNFT2, ROR1, RORB, RPA3, RPL39L, RPRM, RRM2, RTKN2, RTN4R, RTN4RL2, RTP1, RYR1, RYR2, SACK1D, SACK1F, SACK1H, SALL2, SALL3, SALL4, SAPCD2, SBK1, SCG3, SCGB3A2, SCML2, SCN4A, SCN5A, SCNN1A, SEC14L5, SELENOV, SEMA4D, SEMG1, SEPHS1, SFMBT1, SFN, SFRP2, SH2D3A, SH2D5, SH3GL3, SHANK2, SHISA3, SHISA6, SHISAL1, SHISAL2B, SHMT1, SIT1, SKA3, SLAIN1, SLC16A1, SLC16A10, SLC1A6, SLC24A2, SLC24A3, SLC27A2, SLC27A6, SLC2A14, SLC30A3, SLC34A2, SLC35F1, SLC38A4, SLC51A, SLC52A3, SLC6A9, SLC7A3, SLC7A5, SLC7A8, SLITRK1, SLITRK3, SMIM24, SMO, SMOC2, SMPDL3B, SNRPN, SNTG2, SNURF, SORCS1, SORL1, SOX15, SOX2, SOX3, SP8, SPAG5, SPC24, SPIB, SPIN2A, SPINT1, SPINT2, SPMIP5, SPSB4, SPTB, SPTBN2, SPTSSB, SSC4D, ST14, ST8SIA3, STEAP2, STIL, STK26, STOX1, STOX2, SUSD3, SUSD4, SYN2, SYNDIG1L, SYNE4, SYNGR3, SYT13, SYT2, SYT4, SYT6, TAC3, TAFA4, TAFA5, TBL1Y, TC2N, TCEAL2, TCERG1L, TCL1B, TEDC2, TENM1, TENT5B, TERF1, TERT, TESMIN, TET1, TEX15, TFCP2L1, THBS4, TICRR, TIMELESS, TJP3, TLCD1, TLCD3B, TMEM125, TMEM132B, TMEM151B, TMEM59L, TMEM63C, TMEM97, TMPRSS2, TMSB15A, TMT1B, TNFRSF8, TNIK, TNK1, TNNI3, TNNT1, TOM1L1, TOP2A, TOX, TOX3, TPD52, TPX2, TRAIP, TRDN, TRIM54, TRIM71, TRIML2, TROAP, TRPM3, TSPAN33, TSPOAP1, TTC39C, TTF2, TTK, TTYH1, TUB, TUBB2B, TUBB4A, TULP1, UBE2C, UBE2T, UCP2, UGT3A2, UGT8, UNC5D, USP43, USP44, UTF1, VANGL2, VASH2, VENTX, VIL1, VRTN, VSNL1, VWC2, VWDE, WDR62, WEE1, WFDC2, WFIKKN1, WIPF3, WNK2, WWC1, XK, YBX2, ZBTB3, ZBTB8B, ZDHHC22, ZDHHC23, ZFP42, ZGRF1, ZIC2, ZIC3, ZIC5, ZMAT4, ZNF215, ZNF239, ZNF488, ZNF589, ZNF649, ZNF732, ZNF90, ZNF93, ZSCAN10, ZWINT

Column: mmc4.xlsx-DE_Lists-Unnamed_20
Genes (995): A2M, ABCA4, ABCA8, ABI3BP, ABLIM3, ACAN, ACE, ACKR3, ACTA2, ACTG2, ACVRL1, ADAM12, ADAM19, ADAM9, ADAMTS12, ADAMTS14, ADAMTS2, ADAMTS4, ADAMTS9, ADAMTSL1, ADAMTSL5, ADARB1, ADCY4, ADCY6, ADGRA2, ADGRF5, ADGRG1, ADGRL4, ADORA2A, AFAP1, AFAP1L1, AGAP4, AGFG2, AHNAK, AHNAK2, AHR, AHRR, AKAP6, ALDH3B1, ALPK2, ANGPT2, ANGPTL4, ANKH, ANKRD1, ANPEP, ANTXR2, ANXA1, ANXA2, ANXA2R, APBA1, APLN, APLNR, APOB, APOD, APOLD1, AQP1, AREG, ARHGAP18, ARHGAP24, ARHGAP25, ARHGAP29, ARHGAP31, ARHGAP6, ARHGDIB, ARHGEF15, ARHGEF17, ARHGEF28, ARHGEF37, ARID5B, ARPC4-TTLL3, ARSA, ATOSB, ATP10D, ATP2B4, ATXN1, B2M, BAALC, BAHCC1, BCL2, BCL3, BCL6, BCL6B, BDKRB1, BDKRB2, BGN, BHLHE40, BHLHE41, BIRC3, BMP1, BMP6, BMX, BTBD19, BTG2, BTN3A2, C11orf96, C1QTNF1, C1QTNF5, C1QTNF6, C2CD2L, C2CD4B, CA12, CA2, CACNA1C, CACNB3, CALCRL, CALHM5, CAMK2N1, CAPN2, CARD6, CARD8, CASP4, CASP7, CAV1, CAV2, CAVIN1, CAVIN2, CAVIN3, CBLN3, CCDC102B, CCDC3, CCDC68, CCDC80, CCDC81, CCDC92, CCDC9B, CCL2, CCL20, CCN2, CCN4, CD109, CD163L1, CD248, CD34, CD44, CD59, CD82, CD93, CD99, CDH11, CDH13, CDH5, CDH6, CDK19, CDKN1A, CDKN2A, CDKN2B, CDKN2C, CDKN2D, CDYL2, CEACAM21, CEBPD, CERCAM, CETP, CFH, CHD3, CHRNA1, CHST1, CHSY3, CLCF1, CLDN11, CLDN5, CLEC11A, CLEC14A, CLEC1A, CLEC2B, CLEC3B, CLIP4, CMKLR1, CNRIP1, CNTNAP1, COL12A1, COL13A1, COL15A1, COL16A1, COL1A1, COL1A2, COL3A1, COL4A1, COL4A2, COL5A1, COL5A2, COL5A3, COL6A1, COL6A2, COL6A3, COL7A1, COL8A1, COLEC10, COLEC12, COMMD3, COMMD3-BMI1, COPZ2, CORO2B, CORO6, COX7A1, COXFA4L2, CPA4, CPEB2, CPED1, CPM, CPNE5, CPQ, CREB3L1, CREG2, CRIM1, CRIP2, CRISPLD2, CSF2RB, CSF3, CSGALNACT1, CSPG4, CST3, CTHRC1, CTIF, CTNND1, CTSB, CTSF, CTSK, CUBN, CX3CL1, CXCL1, CXCL2, CXCL3, CXCL8, CXCR4, CYGB, CYP1A1, CYP1B1, CYP26B1, DAAM2, DAB2, DACH1, DCLK2, DCN, DDR2, DDX60L, DENND3, DENND6B, DEPP1, DIPK2B, DISC1, DKK1, DKK3, DLC1, DLL4, DMTN, DNAH1, DOCK10, DOCK6, DOCK9, DRP2, DUSP1, DUSP10, DUSP18, DYNLT3, DYNLT5, DYSF, EBF1, EBI3, ECE1, ECM1, ECSCR, EDN1, EDNRA, EFEMP2, EFNA1, EFNB2, EGFL7, EGFLAM, EGFR, EGLN1, EHBP1L1, EHD2, ELF4, ELK3, EMCN, EMILIN1, EMILIN2, EMP1, EMP3, ENDOD1, ENG, ENPEP, ENPP2, EPAS1, EPS8, EPSTI1, ERAP2, EREG, ERG, ESAM, ESM1, ETS1, EVA1A, EVA1B, EXOC3L1, EYA4, F2R, F2RL2, F2RL3, F3, FAM114A1, FAM124B, FAM13C, FAM219A, FAM241A, FAM43A, FAM89A, FANK1, FAP, FAS, FAT4, FBN1, FBRS, FBXL17, FBXL8, FBXO32, FCGRT, FCMR, FERMT3, FGF1, FGF5, FILIP1L, FKBP9, FLI1, FLNC, FLT4, FN1, FOSB, FOSL1, FOSL2, FOXC1, FOXC2, FOXD1, FOXF1, FOXF2, FOXL1, FOXP2, FOXQ1, FOXS1, FRMD4B, FRMPD2, FSBP, FSTL3, FURIN, G0S2, GADD45B, GALNT18, GALNT5, GASK1B, GATA2, GATA3, GATA4, GATA6, GBE1, GBP1, GBP2, GBP3, GDF15, GDPD5, GEM, GGT5, GIMAP1, GIMAP1-GIMAP5, GIMAP4, GIMAP6, GIMAP8, GIPC3, GJA4, GJA5, GLIPR1, GLIS1, GLIS3, GMFG, GNG11, GNG2, GOLGA8A, GP1BB, GPIHBP1, GPR183, GPR4, GPR85, GPRC5A, GPRIN3, GRAP, GREM1, GRK5, GUCY1A2, HAPLN1, HBEGF, HCFC2, HCLS1, HCN2, HECW2, HEG1, HES4, HEY1, HEYL, HGF, HGSNAT, HHAT, HHEX, HHIP, HIC1, HIGD1B, HIVEP3, HLA-E, HLX, HOPX, HOXB2, HOXB3, HOXB4, HOXB5, HOXB6, HOXB7, HOXB8, HOXB9, HOXD1, HPCAL1, HRH1, HSD11B1, HSF4, HSPB6, HSPB7, HSPG2, HTRA1, HTRA3, ICAM1, ICAM2, IDUA, IER3, IER5L, IFI16, IFI44, IFIH1, IGF2, IGFBP1, IGFBP3, IGFBP4, IGFBP5, IGFBP7, IKBIP, IL11, IL16, IL1A, IL1B, IL1R1, IL32, IL3RA, IL6, IL6ST, IL7R, ILDR2, INHBA, INPP4B, IRAG1, IRAK2, ISLR, ISLR2, ITGA1, ITGA10, ITGA11, ITGA2, ITGA3, ITGA4, ITGA5, ITGA8, ITGA9, ITGB3, ITGBL1, ITIH3, ITPKB, ITPRID2, ITPRIPL2, JAG1, JAG2, JAK1, JAK2, JAK3, JCAD, JOSD2, JPH2, JUN, JUNB, KANK3, KAT2B, KCNA5, KCNE4, KCNF1, KCNJ15, KCNJ2, KCNJ8, KCTD12, KDELR3, KDM6B, KIAA1549L, KIAA1755, KIF19, KIFAP3, KIFC3, KITLG, KL, KLF2, KLF6, KLF9, KLHL6, KRT80, LACC1, LAMA4, LAMB1, LAMB3, LAPTM5, LCP2, LDLRAD2, LGALS1, LGALS3, LIF, LIMCH1, LIMS2, LIMS3, LIX1L, LMNA, LMO2, LMOD1, LOX, LOXL1, LOXL2, LPAR1, LPAR6, LPCAT2, LRATD1, LRRC17, LRRC32, LRRC70, LRRC8C, LRRN3, LTB, LTBP1, LTBP2, LTBP3, LUM, LURAP1L, LXN, LY6K, LYL1, LYST, LYVE1, MAFF, MAFK, MAMLD1, MAN1A1, MAN2B2, MAP1A, MAP1LC3A, MAP3K7CL, MAP3K8, MAPK11, MAST4, MBNL2, MCAM, ME3, MECOM, MEDAG, MEF2C, MEIS1, MEIS2, MEOX2, MFNG, MFRP, MGAM, MGLL, MGP, MICAL2, MICALL2, MICOS10-NBL1, MLKL, MLLT6, MMP1, MMP14, MMP3, MMRN1, MMRN2, MOB3A, MPP4, MRC1, MRC2, MSRB3, MSX1, MT2A, MTSS1, MTUS1, MVP, MXRA5, MXRA8, MYBPH, MYCT1, MYH3, MYLK, MYOCD, MYOF, MYZAP, NABP1, NAV3, NBL1, NBPF10, NBPF14, NBPF15, NDRG1, NEDD4, NEDD9, NEXN, NFATC2, NFIB, NFIC, NFIX, NFKB2, NHERF2, NID1, NID2, NLRC3, NLRC5, NLRP1, NNMT, NOS3, NOTCH3, NOTCH4, NOX4, NPAS2, NPR3, NR1D1, NR2F1, NR2F2, NR4A2, NR4A3, NRBP2, NRGN, NRN1, NRP1, NT5E, NTN4, OAF, OAS3, OLFML1, OPTN, OR51E1, OR51E2, OSBPL5, OSMR, OSR1, OXTR, P4HA2, P4HA3, PAG1, PALLD, PALMD, PAMR1, PAPPA, PARP10, PARVA, PCDH12, PCDH17, PCDHGA12, PCDHGA7, PCDHGB5, PCDHGB6, PCDHGB7, PCDHGC3, PCSK6, PDCD1LG2, PDE3A, PDE4D, PDE7B, PDE8A, PDE8B, PDGFB, PDGFC, PDGFRA, PDGFRB, PDK4, PEAR1, PECAM1, PGF, PHC2, PHLDA1, PHLDA2, PIK3CG, PIK3R6, PITPNM2, PKNOX2, PLA2R1, PLAGL1, PLAT, PLAU, PLCL1, PLD1, PLEKHG1, PLK2, PLOD1, PLOD2, PLP2, PLPPR4, PLVAP, PLXDC1, PLXNA2, PLXNA3, PLXNB3, PLXND1, PMP22, PNRC1, POSTN, POU2F2, PPARG, PPP1R15A, PPP1R18, PPP1R9B, PPP2R5B, PRDM1, PRDM8, PREX1, PRKCE, PRKCH, PRND, PROS1, PRR16, PRR29, PRR5L, PRRX1, PRSS23, PRSS3, PTCHD4, PTGDR2, PTGER4, PTGIR, PTGS1, PTGS2, PTPRB, PTPRE, PTPRM, PTX3, PXDC1, QPCT, RAB27B, RAI1, RARB, RASGRP3, RASIP1, RASSF2, RBM20, RBM24, RBMS3, RCAN1, RCN3, RCSD1, RELN, RFTN1, RFTN2, RFX8, RGCC, RGS10, RGS3, RGS4, RHOB, RHOBTB3, RHOJ, RIN2, RIN3, RIPOR1, RIPOR3, RNASE1, RNASE4, RNF144A, RNF152, RNF19A, ROBO4, RORA, RP1L1, RPS6KA2, RRAD, RUNX1, RUSC2, S100A3, S100A6, S1PR1, S1PR3, SAMD9, SAMD9L, SAT1, SCARF1, SCG2, SCHIP1, SEC16B, SEC31B, SELE, SEMA3C, SEMA3G, SEMA5A, SEMA6D, SERPINB2, SERPINE1, SETD7, SFXN3, SGIP1, SGK3, SGMS2, SH2D3C, SH3BP5, SH3PXD2A, SH3RF3, SH3TC1, SHANK3, SHC2, SHE, SIAE, SIL1, SIPA1L2, SIX1, SIX2, SLC16A3, SLC16A6, SLC1A4, SLC22A4, SLC30A4, SLC40A1, SLC46A3, SLC6A1, SLC8A1, SLC9A3, SLFN11, SLFN5, SLITRK2, SMAD3, SMAD6, SMPD1, SMTN, SNAI2, SOAT1, SORBS2, SOX17, SOX18, SOX5, SOX6, SOX7, SP140L, SP6, SPARC, SPHK1, SPNS2, SPOCD1, SPON2, SPTA1, SPTBN5, SQOR, SRGN, SRPX2, SSC5D, SSPN, ST8SIA4, STAB1, STARD13, STARD8, STC1, STING1, STS, STX11, STX12, SULF2, SUSD6, SYDE1, SYNC, SYNE1, SYNE3, SYNM, SYNPO, SYTL4, TACC1, TAL1, TAMALIN, TANC1, TANK, TBC1D3F, TBC1D9, TBX15, TBX18, TBX2, TBX3, TBX5, TBXA2R, TCEA3, TCF21, TCIM, TCIRG1, TDRD10, TFPI, TFPI2, TGFB1, TGFB1I1, TGFB2, TGFB3, TGFBI, TGFBR2, TGM2, THBD, THBS1, THBS3, THSD1, THSD7A, TICAM1, TICAM2, TIE1, TIMP1, TIMP2, TIMP3, TINAGL1, TIPARP, TIPE1, TLR4, TM4SF1, TM4SF18, TMC8, TMED7-TICAM2, TMEFF2, TMEM158, TMEM204, TMEM235, TMEM255B, TMEM263, TNC, TNFAIP1, TNFAIP3, TNFRSF10D, TNFRSF14, TNFRSF19, TNFRSF1B, TNFRSF4, TNFRSF6B, TNFSF10, TNNT3, TNS1, TNS2, TOM1L2, TOX2, TP53INP2, TRADD, TREM1, TRIM34, TRIM38, TRIM47, TRIM55, TRPA1, TRPC6, TRPV2, TSHZ1, TSPAN15, TSPAN18, TSPO, TTLL3, TWIST1, TXNIP, TYMP, UACA, UBA7, UBD, UCN2, VAMP5, VASH1, VCAM1, VEGFC, VIM, VSIR, VSTM4, VWF, WFDC1, WIPF1, WIPI1, WLS, WNK4, WNT5A, WNT7B, WWTR1, YPEL2, ZBTB47, ZEB1, ZEB2, ZFHX3, ZFPM2, ZIC1, ZIC4, ZMAT3, ZNF366, ZNF436, ZNF467, ZNF469, ZNF503, ZNF703, ZNF804A

Column: mmc4.xlsx-DE_Lists-Unnamed_21
Genes (810): A2ML1, AASS, ACAP1, ACOXL, ACTN3, ACTR3B, ACVR2B, ADAMTS19, ADAMTS20, ADAMTS8, ADCY2, ADCY5, ADCY8, ADD2, ADGRG2, ADGRG5, ADGRV1, ADRA2B, AIF1, AIF1L, AKR1B15, ALOX5, ALPL, AMBP, ANK3, ANKRD18A, ANKRD24, ANKRD34B, ANOS1, AP1M2, AP3B2, APOC1, ARFGEF3, ARHGAP8, ARHGEF19, ARHGEF5, ART5, ASNS, ASPNAT, ASTN1, ATCAY, ATP1A2, ATP1A3, ATP2A3, AUNIP, B3GALT1, B3GALT5, B3GAT1, B3GNT7, B4GALNT3, B4GALNT4, BCL11B, BCL2L14, BEND3, BEND4, BEX1, BEX2, BEX5, BICDL1, BICDL2, BMP7, BRSK2, BSPRY, BTBD17, C10orf105, C1orf116, C1orf226, C1orf94, C8orf44-SGK3, CA11, CA14, CA7, CACNA2D2, CACNG7, CADM2, CADM3, CALB1, CALCR, CALN1, CAMK2N2, CAMKV, CAMSAP3, CAPN13, CAPN6, CARD11, CARMIL1, CARMIL3, CBLC, CBS, CCDC136, CCDC141, CCDC169-SOHLH2, CCDC88B, CCKBR, CCNB1IP1, CCNE1, CD177, CD24, CD72, CD74, CDC25A, CDC50B, CDCA7L, CDH1, CDH3, CDHR1, CDK18, CDS1, CECR2, CELF5, CELSR1, CENPU, CENPV, CERS4, CFAP95, CGN, CHAC2, CHDH, CHGA, CHRDL1, CHRNA3, CHRNB2, CHST13, CHST4, CHST8, CHST9, CIB2, CILP2, CKB, CKMT1A, CKMT1B, CKS1B, CLC, CLDN10, CLDN19, CLDN3, CLDN4, CLDN6, CLYBL, CNKSR1, CNKSR2, CNMD, CNTN1, CNTN2, CNTNAP2, COBL, COL14A1, COL23A1, COL26A1, COL2A1, COL9A1, COL9A3, COLGALT2, CORO2A, CPNE9, CPVL, CR2, CRABP1, CRB3, CRIP3, CRIPTO, CRLF1, CRYBB1, CRYBG2, CRYGD, CRYM, CSPG5, CTAGE4, CTCFL, CTH, CTNNA2, CTNND2, CTSH, CTSV, CTTNBP2, CUX2, CUZD1, CXADR, CYP11A1, CYP26A1, CYP2S1, DAB1, DACT2, DCAF12L1, DCLK1, DCX, DDX25, DENND1C, DEPDC1B, DGKK, DHRS11, DHRS13, DHRS3, DLEU7, DLG2, DLGAP1, DLGAP3, DLL3, DMKN, DNAAF4, DNMT3B, DPEP3, DPP10, DPP6, DPPA2, DPPA4, DPYSL5, DRAXIN, DSCC1, DSG2, DTNB, DTX1, DUSP2, DYDC2, ECEL1, ECRG4, EDARADD, EDNRB, EEF1A2, EMX1, ENHO, ENPP5, ENTPD2, EPB41L4B, EPCAM, EPHA1, EPHB6, EPHX2, EPHX3, EPN3, ERBB2, ERBB3, ERCC6L, ERVMER34-1, ESPN, ESRP1, ESRP2, ESYT3, FAAH2, FABP6, FABP7, FAHD2B, FAM110C, FAM124A, FAM156B, FAM169A, FAM241B, FANCD2, FAT3, FBN3, FBXO2, FCGBP, FCRL5, FERMT1, FGF19, FGFBP3, FGFR2, FGFR3, FGFR4, FHDC1, FHIP1A, FOXA3, FOXD3, FOXH1, FOXJ1, FRAS1, FREM2, FXYD7, FZD5, FZD7, GABRA1, GABRA5, GABRB3, GABRQ, GAL, GAL3ST1, GAL3ST3, GALNT12, GALNT13, GALNT16, GALNT17, GARIN5A, GASK1A, GATM, GDAP1L1, GDF3, GDPD2, GINS1, GINS2, GLB1L2, GLB1L3, GLDC, GLS2, GLT1D1, GLYATL1, GNAO1, GNG4, GOLGA6A, GOLGA6B, GOLT1A, GPC3, GPC4, GPHRB, GPM6A, GPR160, GPR19, GPR27, GPR63, GPR75-ASB3, GPRASP2, GPRIN2, GPT2, GPX3, GRB14, GRB7, GRHL2, GRIA4, GRID2, GRIK3, GRIK5, GRIP1, GRIP2, GRK3, GRM4, GRPR, GRTP1, GYG2, H4C12, HAPLN4, HAS3, HCN4, HELLS, HES3, HESX1, HHLA2, HLA-DOA, HLA-DRA, HMGA1, HMX2, HOMER2, HOOK1, HPCAL4, HPDL, HPN, HRH2, HRH3, HS3ST2, HS3ST4, HS3ST5, HSD11B2, HTR1A, HTR3A, HUNK, HYDIN, IDO1, IFI30, IFNLR1, IGFBPL1, IGLON5, IGSF1, IGSF21, IGSF3, IGSF9, IGSF9B, IL17RD, IL34, IMPA2, INAVA, INHBE, INPP5J, IQGAP2, IRS4, IRX2, ITGA2B, ITIH5, ITLN2, JADE1, JAKMIP2, JARID2, JPH3, JPH4, KAT7, KCNG3, KCNH2, KCNK12, KCNK5, KCNQ2, KDF1, KHDRBS2, KIF1A, KIF21A, KIF5A, KIF5C, KIRREL2, KLF15, KLHDC7A, KLK8, KLKB1, KLRG2, KNDC1, KREMEN2, KRTCAP3, L1TD1, LAD1, LAMC3, LARGE2, LCK, LCTL, LEFTY1, LEFTY2, LGI2, LHFPL4, LIN28A, LIN28B, LINGO1, LMO3, LMTK3, LPAR3, LRAT, LRFN2, LRRN1, LRRN2, LRRTM4, LSR, LY75-CD302, MACC1, MAD2L2, MAGEA4, MAL2, MANEAL, MAP3K9, MAP7, MAPK4, MARVELD2, MARVELD3, MAT1A, MATK, MATN4, MCM10, MCM2, MCM3, MCM5, MED12L, MEST, MGST1, MMP25, MPP2, MSH2, MSI1, MT1X, MTHFD1, MX2, MYBL2, MYBPC2, MYCN, MYH14, MYH2, MYO3A, NALF2, NANOG, NAP1L2, NAP1L3, NCAN, NDUFC2-KCTD14, NEBL, NECTIN1, NEFL, NELL2, NFASC, NKAIN1, NKX1-2, NLGN1, NLGN3, NLGN4X, NLRP2, NME1-NME2, NMRK2, NMU, NODAL, NOS1AP, NPAS1, NPM3, NPY1R, NQO2, NR6A1, NRXN1, NRXN2, NSG1, NT5M, NTRK3, NTS, NUDT10, NUP210, OCLN, OGDHL, OIP5, OLFM1, ORC1, OTX2, OVOL1, OVOL2, P2RY1, PACSIN1, PADI3, PAH, PAIP2B, PAK1, PALM3, PAQR9, PARP1, PASK, PATJ, PCDH11X, PCDHAC2, PCK2, PCYT1B, PDE9A, PDPN, PDZD4, PEG3, PGBD5, PHC1, PHF21B, PHGDH, PHLPP1, PHOSPHO2-KLHL23, PIF1, PIK3AP1, PIM2, PIMREG, PIP5K1B, PIPOX, PIWIL2, PKP2, PKP3, PLA2G3, PLAAT3, PLBD1, PLCH1, PLEKHA7, PLEKHG4B, PLEKHG6, PLP1, PLPPR3, PLS1, PLXDC2, PMEL, PNMA3, PNMA8A, PNPLA5, PODXL2, POLR3G, POU3F1, POU5F1, PPL, PPM1E, PPM1H, PPM1J, PPM1N, PPP1R17, PPP1R1A, PPP1R1B, PPP2R2B, PPP2R2C, PRDM14, PRELP, PRIM1, PRIMA1, PRKCB, PRKCG, PRKCQ, PRKCZ, PRODH, PROM1, PRSS16, PRSS8, PSAT1, PTPN5, PTPRZ1, PYGM, RAB11FIP4, RAB17, RAB25, RAB34, RAB39A, RAB39B, RAP1GAP, RAP1GAP2, RARRES2, RASAL1, RASEF, RASGEF1A, RASL11B, RBFOX3, RBM47, RBPJL, RBPMS2, RCOR2, RGL3, RGMA, RGPD2, RGPD8, RHBDL3, RHPN2, RIC3, RIMKLA, RIMS3, RIMS4, RMI2, RND2, RNF103-CHMP3, RNF175, ROR1, RORB, RPA3, RPRM, RRAGD, RSPO4, RTKN2, RTN4R, RTN4RL2, RTP1, RYR1, RYR2, S100A14, SACK1F, SACK1H, SALL2, SALL3, SALL4, SAPCD2, SBK1, SCG3, SCGB3A2, SCML2, SCN4A, SCN5A, SCNN1A, SEC14L5, SELENOV, SEMA4D, SEMG1, SEPHS1, SEZ6, SFMBT1, SFN, SFRP2, SFTPB, SH2D3A, SH2D5, SH3GL2, SH3GL3, SHANK2, SHISA3, SHISA6, SHISAL1, SHISAL2B, SINHCAF, SIT1, SLAIN1, SLC16A1, SLC16A10, SLC16A9, SLC1A6, SLC27A2, SLC27A6, SLC30A3, SLC34A2, SLC38A4, SLC52A3, SLC7A3, SLC7A5, SLC7A8, SLITRK1, SLITRK3, SMIM24, SMO, SMOC2, SMPDL3B, SNRPN, SNTG2, SNURF, SORCS1, SORL1, SOX15, SOX2, SOX3, SP8, SPIB, SPIN2A, SPINT1, SPINT2, SPMIP5, SPSB4, SPTBN2, SPTSSB, SSC4D, ST14, ST8SIA3, STK26, STK33, STOX2, SUSD3, SUSD4, SYK, SYN3, SYNDIG1L, SYNE4, SYNGR3, SYT13, SYT2, SYT3, SYT4, SYT6, TAC3, TAFA5, TAGLN3, TBL1Y, TC2N, TCEAL2, TCERG1L, TCL1B, TENT5B, TERF1, TERT, TESMIN, TET1, TEX15, TFCP2L1, THBS4, TICRR, TJP3, TLCD1, TLCD3B, TMEM125, TMEM132B, TMEM151B, TMEM198, TMEM200C, TMEM52, TMEM59L, TMEM63C, TMEM97, TMPRSS2, TMSB15A, TMT1B, TNFRSF8, TNIK, TNK1, TNNI3, TNNT1, TOM1L1, TOP1MT, TOX, TPD52, TRAIP, TRDN, TRIM6-TRIM34, TRIM71, TRIML2, TRPM3, TSPAN33, TSPOAP1, TTYH1, TUBA4A, TUBB2B, TUBB4A, TULP1, UCMA, UCP2, UGT3A1, UGT3A2, UGT8, UNC13A, UNC5D, UNG, URGCP-MRPS24, USP43, USP44, UTF1, VANGL2, VASH2, VIL1, VRTN, VSNL1, VWC2, VWDE, WFDC2, WFIKKN1, WIPF3, WNK2, YBX2, ZBTB3, ZBTB8B, ZDHHC22, ZDHHC23, ZFP42, ZFR2, ZIC2, ZIC3, ZIC5, ZMAT4, ZNF215, ZNF311, ZNF385C, ZNF589, ZNF649, ZNF732, ZNF90, ZSCAN10

Column: mmc4.xlsx-DE_Lists-Unnamed_22
Genes (911): A2M, ABCA4, ABCA8, ABCC9, ABCG1, ABLIM3, ACE, ACKR3, ACSS1, ACTA2, ACVRL1, ADAM12, ADAM19, ADAMTS12, ADAMTS14, ADAMTS2, ADAMTS4, ADAMTS9, ADAP2, ADCY4, ADGRA2, ADGRF5, ADGRG1, ADGRL4, ADORA2A, AFAP1L1, AGFG2, AHNAK, AHNAK2, AHR, AHRR, AIRE, AJAP1, ANGPT2, ANGPTL4, ANKH, ANKRD33, ANPEP, ANTXR2, ANXA1, ANXA2R, APBA1, APLN, APOB, APOD, APOLD1, AQP1, AREG, ARHGAP18, ARHGAP24, ARHGAP25, ARHGAP29, ARHGAP31, ARHGAP6, ARHGDIB, ARHGEF15, ARHGEF17, ARHGEF28, ARHGEF3, ARHGEF37, ARHGEF6, ARID5B, ARPC4-TTLL3, ARSA, ATG16L2, ATOSA, ATOSB, ATP10D, ATP2B4, ATXN1, B2M, BAALC, BAHCC1, BCL2, BCL3, BCL6, BCL6B, BDKRB2, BGN, BHLHE40, BIRC3, BMP1, BMPR2, BTBD19, BTG2, BTN3A2, BTNL9, C11orf96, C1QTNF5, C1QTNF6, C22orf23, C2CD2L, C2CD4B, CA2, CACNA1C, CACNB3, CALCRL, CALHM5, CAPN2, CARD8, CASP12, CASP4, CASP7, CAV1, CAV2, CAVIN1, CAVIN2, CAVIN3, CBLN1, CBLN3, CCDC102B, CCDC3, CCDC68, CCDC80, CCDC92, CCDC9B, CCL20, CCN4, CCRL2, CD109, CD248, CD300A, CD34, CD44, CD93, CD99, CDH11, CDH13, CDH5, CDH6, CDK19, CDKN1A, CDKN2A, CDKN2B, CDKN2C, CDYL2, CERCAM, CETP, CFH, CHST1, CHST15, CHSY3, CLDN11, CLDN5, CLEC11A, CLEC14A, CLEC1A, CLEC2B, CMKLR1, CNRIP1, CNTN6, CNTNAP1, COL12A1, COL13A1, COL15A1, COL16A1, COL19A1, COL1A1, COL1A2, COL3A1, COL4A1, COL4A2, COL5A1, COL5A2, COL5A3, COL6A1, COL6A2, COL6A3, COL7A1, COL8A1, COLEC10, COLEC11, COLEC12, COMMD3, COMMD3-BMI1, COPZ2, CORO2B, COX7A1, COXFA4L2, CPEB2, CPED1, CPM, CPNE5, CPQ, CRACDL, CREB5, CREG2, CRIP2, CSF2RB, CSF3, CSGALNACT1, CSPG4, CTHRC1, CTIF, CTNND1, CTSB, CTSK, CUBN, CXCL1, CXCL2, CXCL8, CXCR4, CYGB, CYP1A1, CYTH4, DAAM2, DAB2, DACH1, DACT3, DCHS1, DCLK2, DCN, DDX60L, DENND3, DENND6B, DEPP1, DEPTOR, DGKD, DIPK2B, DIRAS3, DISC1, DLC1, DLL4, DMTN, DNAH1, DOCK10, DOCK4, DOCK6, DOCK8, DOCK9, DOK6, DRP2, DUSP18, DUSP4, DUSP8, DYNLT3, DYNLT5, DYSF, EBF1, EBF2, EBF3, ECE1, ECM1, ECSCR, EDN1, EDNRA, EFEMP2, EFNA1, EFNB1, EFNB2, EGFL7, EGFLAM, EGFR, EGLN1, EHD2, ELF4, ELK3, EMCN, EMILIN1, EMILIN2, EMP1, EMP3, ENG, ENOX1, ENPEP, EPAS1, EPS8, ERAP2, EREG, ERG, ESAM, ESM1, ETS1, EVA1A, EVA1B, EXOC3L1, EXOC3L2, EYA4, F2R, F2RL2, F2RL3, F3, FAM114A1, FAM124B, FAM13C, FAM167B, FAM219A, FAM241A, FAM43A, FAM89A, FANK1, FAP, FAS, FBN1, FBRS, FCGRT, FCMR, FER1L6, FERMT3, FGF1, FILIP1, FILIP1L, FKBP9, FLI1, FLT4, FN1, FOSB, FOSL2, FOXC1, FOXC2, FOXD1, FOXF1, FOXF2, FOXL1, FOXP2, FOXS1, FRMD4B, FRMPD2, FZD4, G0S2, GABRE, GALNT5, GASK1B, GATA2, GATA3, GBP1, GBP2, GBP3, GDF15, GEM, GGT5, GIMAP1, GIMAP1-GIMAP5, GIMAP4, GIMAP6, GIMAP8, GIPC3, GJA4, GLIPR1, GLIS3, GMFG, GNG11, GNG2, GOLGA7B, GOLGA8A, GP1BB, GPIHBP1, GPNMB, GPR162, GPR4, GPR68, GPR85, GPRC5A, GPRIN3, GRAP, GREM1, GRK5, GUCY1A1, GUCY1A2, GUCY1B1, HAPLN1, HBEGF, HCLS1, HECA, HECW2, HEG1, HES4, HEY1, HEYL, HGF, HGSNAT, HHEX, HIC1, HIGD1B, HIVEP3, HLA-E, HLX, HOPX, HOXB2, HOXB3, HOXB4, HOXB5, HOXB6, HOXB7, HOXB8, HOXB9, HOXD1, HPGD, HRH1, HSF4, HSPB6, HSPG2, HTRA1, HTRA3, ICAM1, ICAM2, IDUA, IER3, IER5L, IFI16, IFI44, IFIT2, IFIT3, IGF2, IGFBP1, IGFBP3, IGFBP5, IGFBP7, IKBIP, IL11, IL16, IL1B, IL1R1, IL1RAP, IL32, IL3RA, IL6, IL6ST, IL7R, ILDR2, INHBA, INHBB, INKA1, IRAG1, ISLR, ITGA1, ITGA10, ITGA11, ITGA2, ITGA4, ITGA5, ITGA8, ITGA9, ITGB3, ITPKB, ITPRID2, ITPRIPL2, JAG2, JAK1, JAK2, JAK3, JCAD, JOSD2, JUN, JUNB, KALRN, KANK3, KBTBD11, KCNA5, KCNE4, KCNF1, KCNJ15, KCNJ2, KCNJ8, KCNQ3, KDM6B, KIAA1549L, KIAA1755, KIF19, KIFAP3, KIFC3, KITLG, KL, KLF2, KLF6, KLF9, KLHL6, LAMA4, LAMB1, LAMB3, LAPTM5, LBH, LCP2, LDLRAD2, LGALS1, LGALS3, LIF, LIMCH1, LIMS3, LIX1L, LMO2, LOX, LOXL2, LPAR1, LPAR6, LPCAT2, LRATD1, LRRC17, LRRC32, LRRC70, LRRC8C, LRRN4, LTBP2, LTK, LUM, LXN, LY6H, LYL1, LYST, LYVE1, MAF, MAFF, MAMLD1, MAN1A1, MAP1A, MAP3K7CL, MAPK11, MAST4, MBNL2, MCAM, ME3, MECOM, MEDAG, MEF2C, MEIS1, MEIS2, MEOX2, MFAP3L, MFNG, MFRP, MGLL, MGP, MICAL2, MICALL2, MICOS10-NBL1, MLKL, MLLT6, MMP1, MMP14, MMRN2, MOB3A, MRC1, MRC2, MSRB3, MSX1, MT2A, MTSS1, MTUS1, MVP, MXRA5, MYCT1, MYH3, MYO18A, MYOF, MYZAP, NABP1, NBL1, NBPF10, NBPF14, NBPF15, NCKAP5, NDRG1, NEDD4, NEDD9, NEURL1B, NFATC2, NFIC, NFIX, NHERF2, NID1, NID2, NLRC3, NLRC5, NLRP1, NNMT, NOL4L, NOS2, NOS3, NOSTRIN, NOTCH4, NOVA2, NOX4, NPAS2, NPR3, NR2F1, NR2F2, NR4A2, NR4A3, NRBP2, NRGN, NRP1, NT5E, NTN4, OAF, OAS3, OLFML1, OLFML2A, OPTN, OR51E1, OSBPL5, OSMR, P4HA2, P4HA3, PAG1, PALMD, PAMR1, PAPPA, PARP10, PCDH12, PCDH17, PCDHGA10, PCDHGA12, PCDHGA7, PCDHGB5, PCDHGB6, PCDHGB7, PCDHGC3, PCSK6, PDE1B, PDE3A, PDE4D, PDE7B, PDE8A, PDE8B, PDGFB, PDGFRA, PDGFRB, PEAR1, PECAM1, PEDS1-UBE2V1, PGF, PHC2, PHLDA1, PIK3CG, PIK3R6, PITPNM2, PKNOX2, PLA2R1, PLAGL1, PLAT, PLAU, PLCE1, PLCL1, PLD1, PLEK2, PLEKHG1, PLEKHG5, PLK2, PLOD1, PLP2, PLPPR4, PLVAP, PLXDC1, PLXNA2, PLXNA3, PLXNB3, PLXND1, PMP22, POPDC1, POSTN, PPARG, PPP1R15A, PPP1R18, PPP1R9B, PPP2R5B, PRDM1, PRDM8, PREX1, PRICKLE4, PRKCE, PRKCH, PRND, PROS1, PRR16, PRR29, PRRX1, PRSS23, PTCHD4, PTGDR2, PTGER4, PTGIR, PTGS1, PTGS2, PTH1R, PTP4A3, PTPRB, PTPRE, PTPRM, PTX3, PXDC1, QPCT, RAB27B, RAI1, RALGDS, RAPH1, RARB, RASGRP3, RASIP1, RASSF2, RBM20, RBM24, RBMS3, RCSD1, RFTN1, RFTN2, RFX8, RGCC, RGL1, RGPD6, RGS10, RGS20, RGS3, RGS4, RHOB, RHOBTB3, RHOJ, RIN2, RIN3, RIPOR1, RNASE1, RNF144A, RNF152, RNF19A, ROBO4, RORA, RP1L1, RPS10-NUDT3, RRAD, RUNX1, RUSC2, S100A6, S1PR1, S1PR3, SAMD5, SAMD9, SAMD9L, SAMSN1, SAT1, SCARF1, SCHIP1, SCN3B, SEC16B, SEC31B, SEMA3C, SEMA5A, SEMA6D, SEPTIN5, SERPINE1, SFXN3, SGIP1, SGK3, SH2D3C, SH3BP5, SH3PXD2A, SH3RF3, SH3TC1, SHANK3, SHC2, SHE, SIAE, SIPA1L2, SIX1, SIX2, SLC16A3, SLC16A6, SLC1A4, SLC30A4, SLC40A1, SLC46A3, SLC6A1, SLC6A12, SLC6A17, SLC9A3, SLFN11, SLFN5, SLITRK2, SMPD1, SMPDL3A, SMTN, SNAI2, SNRK, SOX17, SOX18, SOX5, SOX7, SP140L, SP6, SPARC, SPHK1, SPNS2, SPOCD1, SPON2, SPTA1, SPTBN5, SQOR, SRGAP1, SRGN, SRPX2, SSC5D, ST3GAL5, ST8SIA4, STAB1, STARD13, STARD8, STC1, STING1, SULF2, SULT1C4, SUSD6, SYNE1, SYNE3, SYNM, SYNPO, SYTL4, TACC1, TAL1, TAMALIN, TANC1, TBC1D3F, TBC1D9, TBX15, TBX18, TBX2, TBX3, TBX5, TBXA2R, TCEA3, TCIM, TCIRG1, TDRD10, TF, TFPI, TFPI2, TGFB1, TGFB1I1, TGFB2, TGFB3, TGFBI, TGFBR2, TGM2, THBD, THBS3, THSD1, TICAM1, TIE1, TIMP1, TIMP2, TIMP3, TIPARP, TIPE1, TLR4, TM4SF1, TM4SF18, TMC8, TMEM204, TMEM217, TMEM235, TMEM255B, TMEM74B, TMOD2, TNFAIP1, TNFAIP2, TNFAIP3, TNFRSF10D, TNFRSF14, TNFRSF19, TNFRSF1B, TNFRSF6B, TNFSF10, TNFSF4, TNS1, TNS2, TOM1L2, TP53I11, TP53INP2, TRADD, TREM1, TRIM38, TRIM47, TRPA1, TRPC6, TRPV2, TSHZ1, TSPAN15, TSPAN18, TTLL3, TWIST1, TXNIP, UACA, UBA7, UBD, UCN2, VAMP5, VASH1, VCAM1, VEGFC, VIM, VSIG2, VSIR, VSTM4, VWF, WIPF1, WIPI1, WLS, WNT5A, WWTR1, YPEL2, ZBTB47, ZEB1, ZEB2, ZFHX3, ZFPM2, ZIC1, ZIC4, ZNF366, ZNF436, ZNF467, ZNF469, ZNF503, ZNF703, ZNF862
